Paper: PMC5696244
Source: Rummagene, which extracts columns of genes from supplementary tables. Genes are given as human symbols even where the study used another organism, and not in the table's order.

Column: oncotarget-08-93063.nxml--Disease
Caption: 6 in terms of the Newcastle-Ottawa Scale (NOS), four of them are studying on rs**1**  Characteristics of the studies included in the meta-analysisCRCGCOCHNSCCECLCBTBLCPCTCBCNHLAMLHCCMixedALL
Genes (9): PC QPCT RTEL1 BTN1A1 BCR HYCC1 CXCL13 BGLAP GC
